Source: Rummagene, which extracts columns of genes from supplementary tables. Genes are given as human symbols even where the study used another organism, and not in the table's order.

Genes (29): BCOR, ABL1, TP53, STAG2, WT1, PHF6, TET2, ETV6, NF1, CUX1, NRAS, KIT, CALR, FLT3, NPM1, SF3B1, KMT2A, GATA2, NOTCH1, PTPN11, RUNX1, SRSF2, KRAS, BCORL1, ATRX, ASXL1, CEBPA, IDH2, DNMT3A
Column: EMS146397-supplement-Supplementary_Tables.xlsx-Supp_Table_4-Gene_refgene
Caption: significantly between both normal and malignant hematopoiesis and within different hematopoietic subtypes (Kruksal-Wallis, p<2.2-16, **Supp. Table 1**)

Genes (7): TET2, CALR, ASXL1, TP53, BCORL1, FLT3, RUNX1
Column: EMS146397-supplement-Supplementary_Tables.xlsx-Supp_Table_4-Gene_ensGene
Caption: significantly between both normal and malignant hematopoiesis and within different hematopoietic subtypes (Kruksal-Wallis, p<2.2-16, **Supp. Table 1**)

Genes (31): WT1, KRAS, ATRX, SF3B1, PTPN11, TP53, BCOR, BCORL1, NF1, STAG2, KMT2A, KIT, CALR, ASXL1, NRAS, DNMT3A, SRSF2, NOTCH1, FLT3, CUX1, IDH1, TET2, ABL1, IDH2, GATA2, RUNX1, ETV6, NPM1, PHF6, CEBPA, U2AF1
Column: EMS146397-supplement-Supplementary_Tables.xlsx-Supp_Table_5-Patient_ID
Caption: significantly between both normal and malignant hematopoiesis and within different hematopoietic subtypes (Kruksal-Wallis, p<2.2-16, **Supp. Table 1**)

Paper: PMC7612983
